Paper: PMC7678849 (part 8 of 8)
Source: Rummagene, which extracts columns of genes from supplementary tables. Genes are given as human symbols even where the study used another organism, and not in the table's order.

Column: 41467_2020_19579_MOESM21_ESM.xlsx-Figure_6-TFs
Genes (33): MAFK, JUN, ATF7, GABPA, SP1, KLF5, NFIA, FOSL1, RUNX2, FOSL2, SP3, NFIC, RXRA, STAT1, TFAP4, KLF4, SOX9, PAX6, RUNX1, MAFF, ELF1, JUND, JUNB, FOXP1, FOXC1, CEBPB, NRF1, MEF2A, TEAD1, STAT3, MEF2D, REL, NFKB1

Column: 41467_2020_19579_MOESM21_ESM.xlsx-Supplementary_Figure_1-MCF-7
Genes (6): VEGFA, TBX3, CDKN1A, HSPB1, MAN2C1, GADD45B

Column: 41467_2020_19579_MOESM21_ESM.xlsx-Supplementary_Figure_12-ChIP_SP1
Genes (12): COX20, EDEM1, ABCB1, TBX3, OTUD7B, CCNL1, NSUN2, POP4, RAD1, ARL8B, ZBTB7B, THUMPD3

Column: 41467_2020_19579_MOESM21_ESM.xlsx-Supplementary_Figure_14-Unnamed_1
Genes (10): BHLHE40, MAN2C1, ABCB1, OTUD7B, THUMPD3, TBX3, PPP2R5B, SIN3A, SEC13, COX20

Column: 41467_2020_19579_MOESM15_ESM.xlsx-Sheet1-Unnamed_1
Caption: overlapped with 88 differential OCTFs identified from the proteomics analysis (Fig. 3c, Supplementary Data **12**)  Supplementary Dataset 12
Genes (362): CENPB, TEAD1, GSX1, PPARG, DUX4, NFIX, ESR2, SPDEF, EBF1, PROX1, GSC, TFE3, GBX2, RAX, ASCL1, KLF14, ONECUT3, JDP2, POU6F1, RXRG, BARHL2, TP63, PAX7, TFEC, NRL, GSC2, ZNF282, OLIG3, KLF4, ZNF143, USF1, MYF6, FOSL1, REL, XBP1, SRY, FOXP2, KLF13, POU4F2, SP4, STAT1, TEAD4, HSF1, HOXB2, POU4F3, GLIS3, NFIL3, MYBL2, POU5F1B, MSC, CREB3, GLI2, SOX8, INSM1, KLF16, EVX2, SOX9, ZBTB7A, LEF1, JUNB, FOXK2, FLI1, IRF9, NEUROD2, TFDP1, SOX10, SREBF2, CDX2, PLAG1, FOXP1, SPI1, ETV4, TCF3, STAT3, ZNF263, HMBOX1, FOXC2, PRDM1, PAX5, LHX6, POU2F2, OLIG2, YY1, FOXK1, ESX1, ETV2, MEF2B, ELK4, ETV6, MLX, NRF1, E2F8, HINFP, BCL6B, TFEB, GSX2, SREBF1, ELK1, GRHL1, HEY2, HNF1A, NR2F2, E2F2, MEF2A, PAX1, TCF7L2, MNX1, ZIC1, IRF7, TBX21, FOXB1, CLOCK, GATA6, RARA, BATF, SOX21, MEF2C, FOXH1, PBX3, HIC2, RBPJ, ZIC3, RORA, DUXA, IRF8, PKNOX2, IRF3, NR2C2, ZBTB33, POU4F1, IRF4, EVX1, ZNF740, NR1H2, MEOX2, TBX19, BHLHE41, KLF9, MTF1, SP1, NEUROG2, TFCP2, CEBPE, EN2, MNT, RXRB, LHX2, GATA2, POU2F1, PAX3, ZIC4, POU3F4, POU1F1, E2F1, PPARA, PBX1, USF2, SP3, NR3C2, POU5F1, CEBPB, FOXI1, POU6F2, TCF7L1, YY2, TFAP2C, CEBPG, VENTX, NOTO, E2F4, RORB, ELK3, CEBPD, IRF2, CUX1, NFYA, ESR1, ELF1, NKX2-8, EGR2, DBP, EHF, HOXD11, MAFF, RUNX1, BHLHE23, NFYB, POU3F1, HIF1A, E2F7, HESX1, FOXF2, MEOX1, HOXC13, PKNOX1, TFAP2A, MITF, SIX1, ATF7, NFIC, MXI1, MYB, RORC, BATF3, HES7, NR4A1, FOSB, EGR3, SNAI2, RUNX3, TGIF1, PITX3, SOX13, HES5, ESRRA, HOXD12, GATA1, FEV, ATF4, NEUROD1, MYBL1, ALX3, GABPA, CREB3L1, FOXA1, IRF5, RFX3, TFAP4, FOSL2, GLIS2, MZF1, CEBPA, NFATC3, SMAD3, TBX20, TAL1, MAFG, ERF, ZBTB7C, ID4, SP2, SIX2, TFAP2B, ETV1, ESRRB, HLF, HNF4G, MEF2D, RFX4, NR1H4, GCM1, HOXC12, CDX1, NHLH1, HSF2, MAF, SP8, CTCFL, SCRT1, JUN, ERG, JUND, FOXC1, ELF4, TWIST1, HOXA13, EGR4, NFE2, NKX2-3, ETV3, MLXIPL, SCRT2, BHLHE22, NFE2L2, MAFK, PROP1, EGR1, NR4A2, HOXA2, POU3F2, ZSCAN4, RREB1, BHLHE40, TBX2, TBR1, HEY1, ZNF24, HOXD13, TCF4, RUNX2, HOXA10, TP73, TGIF2, ELF3, RXRA, ZBTB7B, TEAD2, IRF1, ZEB1, RFX2, HOXB13, TEF, MYCN, MIXL1, TP53, HOXB3, PBX2, REST, RELB, NFKB1, PHOX2A, BACH2, SRF, HOXC11, HSF4, HOXC10, ZNF410, ETS1, ETV5, EOMES, SPIC, E2F6, RELA, CREB1, EMX1, POU3F3, LBX2, SOX15, KLF5, E2F3, NR3C1, EMX2, ZBTB18, ONECUT2, GCM2, ARNT, MAX, HNF1B, PAX9, MYC, ELF5, FIGLA, NFKB2, ONECUT1, RFX5, ZNF384, SOX4, NR2F1, HNF4A, TBXT, NFIA, GRHL2, THAP1, FOS, OLIG1, AR, CUX2, SMAD2, DMRT3, CTCF, GBX1, GLIS1

Column: 41467_2020_19579_MOESM15_ESM.xlsx-Sheet1-Unnamed_10
Caption: overlapped with 88 differential OCTFs identified from the proteomics analysis (Fig. 3c, Supplementary Data **12**)  Supplementary Dataset 12
Genes (1758): PACSIN2, STK40, ATR, KDM2B, SNX16, HSPA13, PCNP, NR3C1, CD9, FOXK2, COX19, KRT78, PRMT3, SURF4, IP6K1, PATJ, METRNL, LPIN2, PLPP3, BCL10, ACBD4, C3, SEMA3D, BZW1, P4HA2, CPAMD8, CNGA2, NUB1, DEAF1, ELANE, PLEC, C12orf71, FIMP1, DUSP5, MT1E, ID1, H2AC12, AK1, LRRC8A, BAZ2B, SYT7, IFT81, SHC1, RACGAP1, PEX11A, RANBP9, PPP1R21, NPL, CDKN2C, PHYHD1, CWC25, MRPS27, CFAP100, CAVIN3, ARPC1B, ANKRD2, VPS28, EPAS1, EIF1, TCP11L2, ARHGAP1, STRA6, HK1, DPH2, PCMTD1, FAM222A, HACE1, ADAMTSL4, SHLD1, SIK3, LHFPL4, AQP2, DERL1, CELSR1, PSMD4, RHOF, TMEM38B, CTRB2, PRSS36, JADE2, NSUN4, KLRG2, RASAL1, ZNF706, AP3D1, EPC1, KHDRBS3, WNT10A, GCNT3, IFT27, USP10, LYSMD4, DECR1, ATXN7L1, NCOR2, SNU13, CAV1, HSPB8, C5, ANKRD50, DDA1, KCNJ12, B4GALNT3, MDM4, TAF15, EDEM1, ISL2, TSPAN15, CHCHD6, SEC11A, RHBDF1, HPS6, MAN2C1, ATP2C1, C19orf67, MRPS21, THRB, FGD4, GSTZ1, CDYL, CPNE8, CCDC63, POLR3E, PPM1L, WDR5, PAICS, HNRNPA0, TOP6BL, VRK2, DSTYK, CPN2, PRDM4, CA5A, S100A2, FASTKD3, POLR3B, SAP30BP, GADD45A, IGSF9, VPS72, LMAN2, SMIM24, RICTOR, KRT80, CARMIL1, PRR5, TRIO, FLNB, DNAJB6, ATF3, NELL2, ALCAM, CAMK1, MAPKAPK3, SF3A2, BSDC1, EEF2K, PFDN1, ARHGAP18, CDC73, SETD5, ZNF527, H2BC17, TCF3, TRNAU1AP, HIP1, NMT1, TEF, SERPINE2, ZSWIM6, SEL1L, PRPF40B, SPIRE2, CARHSP1, SEMA4F, FAM228B, VPS51, ILKAP, SUGP2, DAND5, ZNF721, KCTD10, RNF19A, ZNF32, MAX, TSPAN32, EYA4, TMCO4, MYL10, SLC1A3, LMNA, TMPO, MAPK4, WNT10B, AGRN, KIF27, HHIPL1, RAF1, GLIS2, NPTXR, CHLSN, GNG11, KRABD3, UBE2I, CC2D1A, EEFSEC, FA2H, C1orf56, CDA, GPR3, ZNF485, NAA40, LDB3, ARRB2, RBFOX3, RSPO2, RETREG1, ZBTB7B, SNX33, TRERF1, NFIC, HIP1R, RAB13, SCARB1, STAU1, HSPA8, GPR108, IER5L, VAPA, TCEA2, TTC28, SLC38A7, P4HA1, C17orf67, MUC1, FBXL16, USF2, ADAMTS13, MRPL44, KLHL21, LGR6, FHIT, KLLN, GLOD4, MTDH, CDCA4, MAPKBP1, DNAJC22, ATF7, S100A11, PDE4B, ASAP1, FBXO22, RPL7, NPTN, OSBPL3, HASPIN, CACTIN, EGFL6, CEBPE, CCL4, COPS7B, DET1, PON2, TBC1D30, NIP7, XKR9, TRAF7, KIF26A, IPO7, TLE2, SLC7A5, CYB561D2, TMED10, TSPAN16, AP2S1, ZW10, BRD3, RXRA, ECH1, TDP2, AGAP3, NUP210, ARMC5, PRR13, DAPK2, MAFB, TMEM237, TTC24, USP31, MED6, KCNJ18, EDN2, SF3A3, GIT2, RFT1, ANKRD33B, NSMCE2, TPCN1, MEF2A, COL17A1, ZNF133, VTI1B, SSTR5, F2R, JAG2, COL15A1, GALM, RNF112, DNAJC21, CCNL1, EFHB, PTDSS2, SPNS3, RUFY2, CERS5, SEMA7A, ICOSLG, NENF, POLR1B, EXOC8, NDUFA13, ITGB4, PRC1, WIZ, SACK1F, CDH1, RPL5, RNF7, INSIG1, PHF21B, BTBD8, TMTC1, SLC12A7, AGFG2, BCAT2, CHRM4, CAPN7, PLPP7, YEATS4, GLRX2, CCDC191, IREB2, GRB2, PLCH2, NBPF1, CYP2J2, METAP2, ZNF2, ZFHX2, PTPRJ, ASB4, CBX4, PARN, FGFR1, SEC13, MPHOSPH8, BSND, LOXL1, MBLAC1, NAV2, CSNK1G3, FOLR1, NUP85, SP4, SIRAL2, RNF145, CES3, TRMT10B, ASIC4, BRD10, MRPL17, VPS4A, ADGRV1, TBC1D5, NR4A1, HCFC2, RCCD1, CD276, TRIP13, SLC6A9, CTBP1, DLGAP1, GALNT15, LRRK1, ZYG11A, SOWAHD, ENTPD6, CAMSAP1, LDLR, LINGO1, FOS, ZSCAN9, PANK3, CNOT4, NLRP1, BRPF1, MAB21L3, EXOC3L4, LCN12, HSD3B7, PRKD3, ACOT9, LDB1, NDUFS6, ZC3H8, PKMYT1, DNAJB12, LIG3, STOML1, DAP, RPGRIP1L, C15orf40, NCDN, NFASC, ZNF425, CEP128, TMEM11, L1TD1, H2BC26, KLF4, TGIF1, SMUG1, KIF5C, HCN2, SLCO3A1, CRADD, GAPVD1, MINK1, KCNMA1, SFN, LATS2, ERH, CHRNE, ZNF668, IL17REL, SIX2, TMEM64, RPP25, HAPSTR1, SPAG1, RAD51AP2, DNAJC6, PANK1, PCIF1, GPSM1, PCDH10, PTPRF, PANK4, MDFI, PPARG, CENPO, GGH, SRGAP1, S100A10, ERICH1, H3C2, ELOC, RPL37, ITGA11, NUP214, ITPR1, UBTD2, FOSB, IQSEC1, GDAP1, MRPL24, POU6F1, PXN, ALG10, FADD, CRBN, B2M, CDCP2, DNPEP, ALG10B, LMAN1L, GARNL3, EEF1D, ABHD8, ABCC12, TMEM266, ARHGAP45, SHISAL1, LFNG, STK3, REXO2, PIK3CD, ZNF850, SLC28A1, ATP5PO, IRX3, FNBP1, SOCS3, WNT7B, SEC14L5, TTLL8, PIP5K1C, ZNF225, CDR2L, TUBA1C, SMARCA4, TNRC6A, UBE2H, PROB1, KMT2A, TMEM44, LACTBL1, CCN6, ARRDC3, LRPPRC, ARHGEF10, GOLPH3, SEC16A, HDLBP, CIDEC, ZFP36L2, MUC16, MTMR12, CXXC5, MCRIP2, TFCP2, TRABD2B, MRPL28, SOX4, PES1, TENT4A, ABLIM2, TLNRD1, C2orf76, TNFSF9, TNFRSF21, ZFYVE1, RPRD2, NFATC4, MTX1, TBC1D2B, SEMA3C, TRMT44, PTGDS, SLC38A1, AHNAK2, MAP2K3, TXNL4B, ADCY5, ARV1, TRPM5, UQCRHL, EDC3, AHSA1, TMEM41A, CEP89, CACNA1H, RNF135, RSU1, BRF2, EHMT1, PRP4K, DHRS7C, LRRC8D, ZCCHC7, HEATR3, RAB40C, ZFP90, TCF7L1, BANP, PPP6R2, UBAP2L, MICALL2, VXN, SULT2B1, CCT5, PPDPF, ZNF221, VEGFC, EIF4B, GID4, C1QC, THEM4, RSL1D1, CALML6, MKKS, ATP6V1F, COL26A1, FMN2, GSN, FDFT1, RARA, AURKB, SLC38A2, HIKESHI, MYG1, SHANK3, PLIN4, C20orf203, SLC39A6, MTHFS, PDCL3, COPG1, KDM4B, VEZT, ECE1, PTGS1, ZNF692, CTNS, SGTA, CYP11A1, CDK5RAP2, MICAL2, ZC3H14, FBXO31, AP5S1, ACSF3, FOXN2, ABCB1, FLACC1, TMEM267, ZKSCAN8, KLHL20, NUTF2, BTBD1, ATP8B2, DNMT3A, CSK, GOLIM4, DDX49, ATF1, EIF2S2, AP4E1, FCSK, AHSG, TNFRSF14, RASL12, MRS2, ID3, NFXL1, PDGFB, ST6GALNAC1, MT2A, DSP, KATNB1, ELF3, COPS5, ZSCAN2, BLM, BHLHE40, SAR1B, DENND2B, FANCI, DBN1, C10orf120, CIC, MED10, RNF38, SLC12A9, TTYH3, NFATC2IP, SLC35B4, ZBTB38, PTMA, ZNF778, FBN1, NANOS2, SOS1, VPS13B, INSIG2, IFTAP, NKD2, ARNT, STIP1, THOC3, PIGV, CROCC, CHEK2, ZBTB7A, SKAP2, GATA2, H4C11, ZNF786, MEGF6, TRAPPC2L, FTSJ3, HCN3, ZNF664-RFLNA, TJP3, DNAJA1, PRPF3, KIF7, SHF, RAB5A, UNC5B, ESR2, H1-2, LMF2, NOTO, RIPK1, SSU72, ST14, TIPARP, COX7A2L, ACYP2, CBX2, RBSN, JAGN1, KRT86, C5orf34, NADK2, EXOSC2, MKRN3, DHRS3, TBX6, PAIP1, TTC7A, GCC2, MIER1, GHITM, ADAMTS5, SMYD2, MLF2, CRTC3, CYP26B1, CLPTM1L, ARHGEF10L, SRSF7, H4C3, CITED2, PRKDC, S100A9, CIMAP1B, ARPC5, LUC7L, MED23, H2AC7, E2F6, C19orf53, IMP4, STK17A, COMMD4, NNT, PSMG1, UACA, ISCU, ALDH9A1, RAB12, PPM1A, RASGRF2, ARHGAP8, RIIAD1, NPRL3, PROC, EFNA3, RBM28, ZNF461, SYNC, POLG, MANEA, RABIF, HDAC7, VTA1, ABCA2, PRKCE, ZNF354C, LSP1, UBAC1, SYNE3, SERPINB6, RP2, EGR1, STMND1, FIZ1, C1orf35, ST3GAL1, TLE3, SLC11A1, MESP1, COX20, ZMIZ1, GGA1, ONECUT3, THAP1, DCST1, H3C10, LRRFIP2, GNA15, CDC42EP4, SPATA33, ATP9B, ARHGAP39, PDS5B, MIDN, GTF2H5, GTF2I, PIGQ, TNFSF15, HNRNPA2B1, ORMDL3, AGO2, UBE2D2, JUNB, ZSCAN25, AIP, MPI, ACTR3, TNS3, DNMT1, KPNA2, DOCK6, AMACR, KRT8, ARL6IP4, SMARCE1, NUP155, CHST3, FEN1, AHDC1, PPP1R17, TM2D3, CAPSL, MBOAT1, TBX3, USP3, IDI1, KLF10, TEFM, BDKRB1, EEIG1, ADGRL1, DYNC1H1, PTPRK, PRKCSH, CENPT, C6orf132, STK25, DUSP12, FAM50B, EPN3, TPGS1, STEAP4, SMIM8, IL20, ZMPSTE24, TNFSF12-TNFSF13, ARL8B, CMPK1, CHTF18, SEMA3B, ULBP3, SERPINB1, AAAS, SYNPO, MUC4, ACOT11, CRTC1, TFEB, CCN1, DIP2B, CTNNBIP1, NEDD8-MDP1, DPF1, ARL10, TRAPPC3, RAPGEF3, RBM17, CSF3, DENND3, C1RL, TTLL3, ATP6V1C1, FRMD5, AKAP8L, CCDC86, C8orf76, SLC48A1, TEX47, RALB, CYB561, TSPAN1, SHOX2, PLEKHG6, UPP1, CAGE1, WDR25, FANCC, THUMPD3, PHLDA1, PPFIBP1, ZFR, SUCLG1, SRRM3, SLC22A23, NADK, ZNF551, BCAR1, HOXC4, ZNF45, CDKN1A, PCED1B, SUMO4, VPS33B, FZD1, METTL23, RBBP6, CRK, ACTB, FAM220A, CDK10, CATSPERQ, UNG, LSM3, BAD, DPH1, LEMD2, AKAP1, DDIT4, KCTD11, OGDH, REPIN1, RPS3, CNST, BAHCC1, RPL32, CLK3, UBE2R2, TCTN1, PLCG2, PCYOX1, CTF1, RBM12, FCGR3A, MNAT1, MED11, TENT5B, HAGHL, FOXQ1, AQR, FRS2, CDC34, PWP1, HECTD4, SOX8, GNAS, CYTH1, PHF13, OAZ2, TTLL6, ISG20L2, RBM12B, KCNN1, CHP1, ELOVL6, FLII, RNF10, GOLGA6D, FANCD2, CCDC90B, SHH, TMCC1, IGF2BP2, PSMC1, PTPN13, DDX60L, WDR70, CACNB3, STK35, WNT6, TCEA1, ALDH5A1, CTH, MLST8, CRYAA, CRELD2, CDCA5, DNAJB2, RALBP1, PTPN3, SEC14L1, PALLD, H2BC5, XRCC2, ABHD17A, COMTD1, AKAP10, TEKTIP1, SKP2, PSAP, RIN3, CALCOCO1, TNRC18, AMZ1, HNRNPL, CAPN15, GDF5, SLC39A1, TRIM2, H2AC4, NR6A1, FSD1, SYT13, RESF1, CERS2, CD55, DLG5, KAZALD1, DNAAF11, SCAF11, FSTL4, MEX3B, SLC35E3, ZNF546, ASF1A, SIK1, ITPKA, GRID1, NFATC3, SEC61B, ICE1, H4C1, TNPO1, PTP4A1, TBC1D31, GPR37, EGFLAM, C14orf132, KDM2A, ZNF790, DCK, FES, ENTPD2, YBEY, WNK2, CDHR3, ST20-MTHFS, KLRG1, ADTRP, SERPINB12, HDGFL2, SLC2A1, FAM216A, TRNT1, KMT2B, ANP32E, CFAP126, BTD, IQANK1, RNFT2, ARID1B, BCL2L1, JUN, KRAS, TRIM56, ZNF768, TRIM43, MCM4, PTGER4, CHURC1-FNTB, MKRN2, BCL7C, KRTCAP2, FSCN1, KMT5A, GLB1L2, GABPB2, TAGLN2, EHD1, RRAS2, BMP6, UBE2Q2, ZBTB16, ZBTB4, MYLK, ADCY8, RPUSD3, JRK, ESRRB, CNPPD1, NSUN2, DST, ANKRD39, CIB1, ILF2, DNAH3, PGBD1, ZBTB40, YBX2, RPS23, KCNN3, PNN, STK11, UCK1, TMSB10, SSH1, BUB1B, ACTN4, NAT9, RSPH1, VSIG10, NBN, CHRNA5, FURIN, ANKH, ELN, IRAK2, METTL6, ING4, RPS6KB2, FEM1A, SBNO2, AKT1S1, BASP1, MTBP, SFXN3, POLR2A, RPS21, GDF15, UBA52, U2AF1L4, PAPPA, STK38, SP3, RAB11FIP5, SENP1, MBD5, NFE2, ST3GAL2, SPMIP3, HM13, PIM3, DDRGK1, TZMP1, INTS9, TIMP4, IL3, CPNE7, MRGBP, SCCPDH, VCAN, ZNF184, OVCA2, SUMF2, MTHFD1L, MED16, PMVK, PIK3C2B, DENND4B, ATN1, SIN3A, AP3S2, HABP2, AKIRIN2, EPS8L3, DPP8, VHL, SLC26A11, FOSL1, AZIN1, PHF19, FAM110A, IGF1R, CHD4, TARS2, PDP2, GSDMD, POLR3K, KLF13, PDE10A, COX5A, RFX1, NINJ2, RNF223, C2CD5, CELA3B, PRKAA1, TMEM45A, ANKRD9, USP5, SECTM1, HDAC10, ASPG, PPIC, ABCC5, MOB3A, ADGRG1, SAP130, C14orf180, ATP8B3, B3GNT7, POLA2, GFUS, OR1M1, NUTM2A, PRDM15, ZNF773, MTERF1, ADGRB2, HMGB2, TMEM184A, GTF3A, ZNF622, ANKRD33, STKLD1, KCNQ1, HMGN4, GLTPD2, TTC34, RCC1, PIP4P2, RRP8, TARS1, PRMT2IP, LIMS1, PEX12, TM4SF4, SAMD1, SLC45A1, DRC2, CCDC33, RERG, SHC4, GPT2, PPM1B, APC2, CUX1, LIFR, PRDM1, CBLB, SUB1, BCAS3, IL17RD, SPAST, ENTREP3, CDPF1, ANKRD11, VPS54, MCUR1, SLC8B1, MKNK2, NUP35, CCNT1, STON2, SSR1, TSNAXIP1, MAPK8IP2, SRFBP1, SLMAP, ANG, MESD, SMARCAL1, RAB6A, AEN, WASHC4, SLC9A1, AP1S1, TATDN2, ZNF771, FOXS1, OXCT1, ADAMTS7, SYN2, CATSPERG, GNG7, WRN, GSPT1, KCNT1, IZUMO4, DIDO1, H2AC13, PPP2R5B, TMEM33, TMEM74, UTP18, H2AC6, CKS1B, PEMT, RAB1B, SH3BP5, UXS1, STMN3, CTC1, RPL23, EPHA2, VPS29, H4C5, MISP, MOK, TOR1B, B3GALT6, TRIL, FAM167B, CIAO3, RAB35, SPTBN1, HNRNPF, DTWD1, CCDC85C, PKNOX1, S100A16, PHF12, MCFD2, SPTBN4, JSRP1, STX1A, SPECC1, RUSC1, FOXC1, NPR3, TSEN2, ALDH3A1, IDH2, TLE4, CYB5B, RPS27, DPP9, SRSF11, SFSWAP, EXOC4, FLNC, FBLN2, REXO5, SRR, SLC9A7, SSUH2, CFAP99, POP4, CDIPT, PAFAH1B1, ZNF276, TDRP, STK11IP, TTBK1, LGI1, H2BC15, CLDN4, EEIG2, POMT1, IFI27L2, SLC50A1, OTUD7B, RAB21, SLC25A39, ARHGEF16, ATPSCKMT, S100A6, AGAP1, ATOH8, PDZD2, RREB1, MEX3D, STK32C, SERINC5, TOGARAM1, TMEM9B, SCAMP4, GPR20, CYB5R3, POP7, VWF, WDR54, NOSIP, H4C12, ITPRIPL2, TMEM120B, NPY4R2, ZDHHC19, TSPAN2, EGLN2, ARFGAP3, ZNF592, GTF2E2, RAD1, ERVFRD-1, ARPIN-AP3S2, FBXL19, CLINT1, PPP1R12B, ISLR2, SMPD1, HNRNPDL, HIVEP1, ACTRT3, SLC35B2, GZF1, ARID3B, KDM6B, TBC1D9, MEOX1, SLC61A1, TPM3, MTERF4, PDF, ASPSCR1, MECR, AP3B2, ZMAT5, LARP4, ISG20, CIRBP, TARBP1, STAU2, ASPHD2, TMOD3, GOLGA7B, MCL1, CDIN1, TMEM14C, SF3B4, LPXN, CCPG1, GNAO1, DPH3, FIGLA, CRTC2, NELFCD, DAB2IP, TSC22D2, H3C1, LIN28A, SLC29A3, FAM174C, C1QTNF3, NUDT21, C8orf44-SGK3, CCDC174, TAS1R3, CLEC16A, RNF40, RALGPS1, PAGR1, ZBTB17, H6PD, HLCS, UPK3A, KCTD21, NUAK2, ABR, ECM1, USP30, WNT16, ZSCAN22, RGMA, RPL8, REL, HOMER2, RIPOR2, BBS4, ZSCAN31, SIX3, HTR1D, ELOB, BOP1, TPPP, NR1H3, LRRC28, TXNDC9, CMBL, H2AC21, MET, SEMA4B, TTC33, SARAF, TRAPPC9, DGKA, SRL, TBC1D16, SLC27A4, SMAD6, OSGIN2, MSL2, PKM, FABP6, GPHN, RIPK4, ACSBG2, LASP1, H3C4, ITGB2, VEGFA, PPCDC, PHB1, MTERF3, IER2, ACAP2, METTL3, NYAP1, TNS2, PGBDF, SYMPK, VGLL4, AQP10, EXOSC7, CREB3L1, LRPAP1, ZBTB35, ZNF691, ADO, PTP4A2, TEPSIN, HAAO, LRP1, KRT7, RTN4, POLM, SLC25A10, UFSP2, DVL1, LGALS3BP, C17orf75, VPS16, DRC11, HSPB1, ARAP3, MPZL1, STK38L, ZNF420, ACSBG1, SGK1, ZNF329, GCLC, TYMP, CPN1, TNFRSF8, PXDC1, TMEM235, ALOXE3, SLC29A1, ALKBH7, ATXN1L, TUT4, RHEB, TFAP2C, TMEM263, INTS10, ABI2, DCP1A, COPZ1, TMEM131, EXTL1, HOXC12, PUM2, SYNM, PRKAG2, CIB2, KANK1, HDAC11, PNPLA6, PRR14, HNRNPLL, ITPR2, H4C9, ATXN7L2, HSPB7, ACKR3, GPR142, KANSL3, SLC41A3, FGF18, RAB11FIP4, TAX1BP3, JARID2, LNPEP, PBX1, HACL1, PSRC1, BARX2, EMX1, FRA10AC1, GBA1, SLC6A18, P3H4, TMEM116, PTPN5, ANPEP, PKP1, KIF22, NRSN2, STARD13, KAT2A, SFTPB, IBA57, SCUBE1, SNX9, DNAJC2, SAMD12, CORO2A, PSMC2, CXCL8, OSR2, FAH, MITD1, PHF20, RPL7L1, ATXN1, GALNT6, NOP53, ARHGEF19, SLC39A13, WSB1, ATP5IF1, ZNF451, ADAMTS16, NQO2, ASIC1, NCR2, SEC24D, PPP1R12C, VPS45, TIMM22, PTPA, MYT1L, IRF3, PKIG, PEX11G, CCDC25, GHRHR, PPP4R3A, TRNP1, LACTB, YARS2, AGBL5, CERK, TMEM143, BTBD2, L3MBTL2, SPHK1, DRD3, PABPC1, PDE8A, FOXG1, VANGL1, GPRIN2, STC2, WDTC1, CHSY1, MRM1, CAMK2G, BAP1, CLIC4, RIBC2, ALMS1, DDN, ANKRD28, H1-4, ZNF239, SRXN1, KLF6, AMN1, PPL, TYRO3, GKAP1, TMEM94, RGS3, H4C8, KLF9, OAZ1, UBXN8, MATN1, NBPF10, KRT18, SPRYD4, KAT2B, FAM167A, NTHL1, CENPU, RCOR3, ANKRD46, SP1, WBP2, ACTR8, PRTG, PDXDC1, TFPT, RBL2, CPSF6, PABIR1, EEA1, CEP162, LMBR1, AHRR, SBK1, ZNF570, YWHAZ, SLC9A3, RAD51B, PARP10, DOT1L, RPTOR, SNRK, SMAD2, RMC1, FXN, COL4A2, ARL5C, ZC3H3, ARL6IP1, H2BC21, IL17RC, MYO10, RNF224, PTPN4, MISO1, BEND3, SLC35F5, CCDC150, PTBP3, ASXL1, PIK3R1, GADD45B, SLX4IP, IQGAP1, SORBS3, SMARCD2, PPP1R7, PLS1, FLOT2, GRIP2, PSMC4, LRATD2, CIITA, DUS2, ELL, DAB2, ZNF628, MICOS13, CACNA2D4, MTHFSD, H4C2, NME4, MYC, LAT2, UNKL, ATP6V1D, VIPR2, SNAP47, RAD18, PPP6R3, CC2D2A, TMEM50A, COL12A1, KLF16, NRTN, APH1A, SH2B3, RPS24, PLXDC1, EMSY, NTAN1, ZNF584, LMTK3, EFNA1, SNAPC3, RARG, SATB1, WNK1, ARNT2, NIPAL3, SLC24A4, RSPH3, LETMD1, SPON1
